Gene lists read by software from the paper's tables and supplementary files (Rummagene). Names were converted to human gene symbols, whatever the organism studied; row order is not kept.

Genes (13): CCL5, ICAM1, LIF, FGA, CCL2, BIRC3, VCAM1, IL1A, CCR2, TNFAIP3, SELE, NFKB1, CSF2
Column: MI2016-7150509.nxml--Gene_symbol
Caption: necrosis factor, alpha-induced protein 3, and VCAM1 (vascular cell adhesion molecule-1) (Figure 1 and **Table 2**)  Upregulation (>5-fold) of 13 genes in HAECs after stimulation with SAABIRC3CCL2CCL5CCR2CSF2FGAICAM1IL1ALIFNFKB1SELETNFAIP3VCAM1

Paper: PMC5069371
